Paper: PMC4367086
Source: Rummagene, which extracts columns of genes from supplementary tables. Genes are given as human symbols even where the study used another organism, and not in the table's order.

Column: mgg30003-0137.nxml--Genes
Caption: samples from individuals of Ashkenazi Jewish descent. The carrier frequency results were as follows: 0.**2**  Carrier frequency of 11 mutations in eight primary ciliary dyskinesia-associated genesDNAI1DNAI2DNAH11DNAH5CCDC40CCDC65CCDC114C21orf59
Genes (8): DRC2 DNAI1 DNAH11 CCDC40 DNAH5 DNAI2 ODAD1 CFAP298
